Paper: PMC12329274
Gene lists read by software from the paper's tables and supplementary files (Rummagene). Names were converted to human gene symbols, whatever the organism studied; row order is not kept.

Column: main.nxml-Table_9-Vertebra
Genes (5): C3 C4A C5 C6 C7
